Source: Rummagene, which extracts columns of genes from supplementary tables. Genes are given as human symbols even where the study used another organism, and not in the table's order.

Genes (2125): RBM5 P2RY11 CSN1S1 ACAT1 PIK3IP1 HPS1 ITGA7 TARDBP HOXA6 RBM28 EPB41L5 EXOSC4 ARHGAP31 COLEC12 CHST6 E2F8 CTDSP2 GHR TFDP1 ISLR2 SHE ZNF394 CTSV NICN1 SRPRB DNAH1 RGS5 DOCK11 CPEB3 H2AC21 POLE RSAD2 EPB42 TMEM138 VGF SLC25A39 SEMA3E RPS23 TMEM88 LEMD1 PECAM1 THSD1 NAPG SPOCD1 RPP25 CEBPA EPHA2 SYT15 PAMR1 DSN1 CENPI ABTB1 GNPDA1 HNRNPL MAMDC2 IL4I1 TTC7A CSE1L RAD51 DDX39A MYOC TMEM79 LMNB1 BDH2 MOAP1 PARP1 IMP4 TNFAIP6 IL1RAPL1 PTGDR2 PINK1 FLNC NAALADL1 LIMK2 TINCR ITPA POC1A PCDH17 CAT SRPX MCM3 TK1 MRPS12 CXCL14 ZNRD2 TRNAU1AP RPL22 DMBX1 E2F7 HPSE SAT2 NCAPG2 ARHGAP20 MAP1LC3C PKD2 LARP6 PDZD2 FBXL5 PGA5 TXNL4A BOLA2 TNS1 TEKT3 GCOM1 DCBLD1 TTC39B PDCD2L ZNF280B CX3CR1 KCNAB1 ACBD4 KANK2 BCL2L2 SEC62 ZNF83 PAN2 COPA LPP THBD TFPI ART3 ANO6 RERG CNIH4 SMPD2 CCNA2 ASPA GNG2 RELN WDR27 BIN3 PLEK2 RASAL2 CDO1 NPHP3 PPP1CA LMO3 KCNIP1 NUDT16 CYYR1 HSPB8 SPC24 OPRPN ADAMDEC1 FREM1 TDO2 NDUFS2 NUSAP1 DAAM2 SLC16A3 ADH5 FHL1 PANX2 SH3BGRL2 COL1A1 E2F2 ZC3H12B HOXA5 CENPM PSMD9 DISP1 CHL1 ARPC1B NOSTRIN NUTM2A KIF5A UVRAG DTX1 ST6GALNAC1 PPP1R2 SOX7 EHBP1 MYD88 CCNE1 IGFBP5 STAT1 DHRS3 FGF7 ABCA6 GLYAT GALNT15 KLRF1 KPNA2 CNOT1 SMOX ABCG2 SKIL GPR146 CFL1 GPSM2 EPRS1 CKS1B RASIP1 NUDT3 SLC11A1 SNX21 TFB2M YIPF2 ADGRA2 MXD4 DNAJC3 BCL2 RPP38 SIDT2 BCAT1 CSAD PCSK1N AOX1 FLAD1 YDJC NOVA1 RECQL4 MGMT POGK CYP26B1 ACADS ST6GALNAC6 SPATA6 SCN2B SLC9A3 KIFC1 SNRPC RETREG1 OR2A1 GYG2 ABCA10 MSI1 DIS3 JMJD4 HRC VPS72 PAPSS1 LRRC8D CD82 DNAJC18 CDK5R2 RTN4 ALG1 SEMA3G RHBDF2 ANKRD33 CRYZL1 SIRT6 NEK2 ADSS2 KLB RNF10 M6PR CLEC4G ANGPTL5 TIGD5 SLC16A10 RUSC1 STAP2 UFD1 C6 PRDX1 ADCK5 DYNLRB2 TRAK2 WLS IPO9 EID2B FLVCR1 MGLL MPHOSPH9 ESPL1 AQP9 ARPC5L H2AC18 KIF23 KCTD5 UBE4B ANGPTL1 GFRA1 PGK1 PFDN6 GINS4 CLIC2 SCN4B GPC3 CHTF18 FAM111B HELLS GSTM5 ZNF281 CDK5R1 EBF2 PFKFB4 FCGRT SKP2 ATP6V1C1 HBZ ENTPD7 SOX18 EHD2 CCL16 EIF1 STARD13 STX6 MAN1C1 P3H4 LDB2 HSPA12B FAM162B DLC1 H2BC9 ESM1 PARM1 KLHL13 MYBPH SNRK ARHGEF6 GLDN VEGFD AUH KIF24 NMNAT3 ITSN1 PLAAT5 PTP4A3 HMMR PSMA5 KNTC1 SLC27A1 ABCE1 GORAB NMU CPA1 TIPARP NAV3 ACSL1 GK KLF4 ARF1 PPIL1 MASTL EBP HSPB2 STAB2 DENND4C DOCK5 SV2B MTMR9 NUF2 ATP11C STX8 HSD17B10 LMOD1 GATAD2A NNAT PRDX4 SNX1 CDKN2C MELK SPCS3 CHI3L2 CDC14B CYP11A1 HOMER1 EDNRB RHOXF1 MYL7 HSPA4 MAST4 SFXN1 PDF NIP7 FARSA BNIP3L PCNA ARHGEF15 ZNF541 ALDH2 NEDD4L FRY BEND3 LETMD1 H2AC17 DYNC2H1 MAPRE3 UBFD1 CES1 ADAMTSL4 COL14A1 AASS WDR41 TSPAN7 UCHL5 PRELP CMPK2 IFI6 ADGRL3 POLR1G LIPE BCL2L12 BMP6 GSTM3 HOXD3 FANCD2 CYB5D2 COX4I2 WBP4 SLC7A6OS UBL3 MND1 AADACL4 CCL15 VRK2 KIZ BBS1 TRPM6 SAMD5 ECT2 APPL2 LAMA2 TRRAP HAGHL ESYT3 PZP LYPD1 PPAT CADM2 SMC2 PTPRO SLC12A8 ZNF69 SLC25A42 PHYHD1 SCN9A GPAM SAP18 NOD2 KIF20A CDKN3 PARS2 PGBD5 ARMC1 METTL13 MSRB3 EGR1 NTRK2 CFD LHFPL6 MCM2 PGAM5 JPT1 HMGB3 KLHL3 CDC7 CLN5 VGLL3 CENPF FGD1 H3C4 MAOA TIMP4 ARSB SLC7A10 ACTL6A ECI2 SERP2 ELOVL5 PALB2 CCT6A ESD CTPS1 ARHGAP24 GPR63 PPARG N4BP2L2 SLC11A2 F11R PKD1L2 HNRNPU HASPIN PCNT CHAF1B KIF11 NUP210 FANCG EIF1B PLIN4 SLC17A7 PDLIM1 ESYT1 UBE2C OAS2 ABI3BP RRAS FAM13A CST1 APOD PPP3CB PUS7 LANCL1 PDXP NFE2L3 MTARC1 WFS1 BRWD3 BCHE DENND1A ETS2 GNA15 UBQLN1 NAP1L5 HK3 SLC35B1 TIMELESS FAM107A PCSK5 APOLD1 ZWINT APOOL RARRES2 KLF15 LYVE1 CLDND2 PTPRJ CRADD DELE1 CEP89 TTLL3 GIMAP6 ITPR1 IGBP1 CCDC134 PTH1R GDAP2 CDCA2 NDFIP1 SLC24A1 TIPIN GFRA2 BTNL9 RBPMS CYRIB HOXD8 CLCN5 FMOD FAM91A1 EME1 FBXL14 NUP205 LRRN4CL LILRB5 ZNF687 SLC14A1 PTGER3 STRN C1QTNF7 ECHDC2 TPO UBALD2 NTMT1 RCE1 LTBP4 NFATC4 AZI2 RSPO3 TAP2 PPP1R14A ALYREF PTPRB MKI67 GARRE1 PRCC SMS SASH1 PCDH18 TRAK1 ANKRA2 OTUD6B GABARAPL1 ARRB1 NTN5 DNAJC27 HDC CLDN19 PER3 HOOK2 TPPP3 PDK2 ZNF329 HAUS8 KIAA1549 KCTD14 CCN5 GPER1 CSK UBQLN4 PGM3 C1QTNF9 SEC22A GLE1 LPCAT2 SGO2 DTL CCDC137 SLC52A2 FCGR1A ABHD1 ARL14 CLEC3B BRI3BP MUSTN1 LEF1 GSDMA CIMAP1C ALDH3A2 HSF2BP LDHD PARP9 CA4 CDT1 FGFRL1 REEP4 CNTNAP3 PLIN1 RFC4 KLF2 MEIS1 CDK5 ZNF124 FYCO1 TEF CCDC150 NTF4 ZFP2 CDNF APBB3 CIRBP ACVRL1 ALDH6A1 TOP2A CRY2 EPHX2 SPART P4HA2 RIT1 ZDHHC20 POPDC3 MTFR2 TDRD6 HS3ST3A1 CCKBR SETBP1 ELAPOR2 ZHX3 RRS1 SLC19A3 CHAF1A PLK4 EGFLAM KLHL30 DNAJC4 HTATIP2 CD300LG CLXN ME2 CLSTN2 HYAL3 BCKDHB GTSE1 ZMYND19 PSD2 AHNAK SUV39H1 HMGCL GYPC TLR2 FBXL6 ROBO3 MYL9 SMAD3 PSMB2 IFT57 NDN HSD17B4 CYC1 MATN2 RAD54B TRIM68 S100A11 THRSP TEAD4 CD80 AVL9 PHACTR1 TNNC2 CSNK2A3 CCNQ LRRC8B CSMD2 JAM3 FANCB TACC3 BYSL FLYWCH1 GALNT16 AQP1 CRYAB CCDC69 COPB2 KCNIP2 LAGE3 DGAT2 ZCWPW2 RALGAPB PRIM2 FIBP HYI TMEM236 MAPK6 MAP2K2 PBK PPFIA1 NME1 USP7 IL17B NPFF CAPN5 ADH1B ALDH1L1 KIF20B PLEKHN1 OPN3 NR2C2AP ABHD17C PNPLA7 YWHAZ TMED3 TMEM177 COX7A1 ZBTB4 TCF20 DUS2 KIAA0408 VIP TBCE CXCL5 LCN6 UNC13D NUDT5 RAD54L TP53BP2 BIN1 NCAPD3 ALDH1A2 TCEAL2 CENPK KIF2C SLC29A4 NPR2 ESAM KLHDC8B PTPRM E2F5 ZCRB1 IL1RN NLGN1 GMIP GEM TAPT1 ARHGAP11B OIP5 SLC41A2 DNMT1 SGCG NMUR1 TAGLN2 DPYSL2 RBM38 DHRS1 RGL1 CD59 SPHK1 RUMY4 CREB5 UACA NSA2 ITGAX LRP1B SCN4A SGPL1 ACACB MCM7 ANKRD20A1 SBNO1 PTK7 ST14 CNOT9 SDS ADRB2 NR3C2 CENPN TMEM178A KLHL29 ASF1B FAM117A LHCGR IMMP2L NCBP1 SLC20A1 COL11A1 LMBRD1 MPDZ APBA3 AP1S1 TOX4 ZNF695 PNPLA2 TOPBP1 SPARCL1 PRELID3A CASK CGNL1 ABCA9 ORC6 CSTB DNAH14 SH3GL3 CNN1 ZCCHC24 AQP7 EFEMP1 SPRY1 ETFB G3BP1 NDC1 IGSF10 PAG1 PHETA2 LRCH2 PITX1 SYBU ZCWPW1 AGTR1 MTFR1 PER1 ZNF672 DMRT3 LIFR ZNF436 SELP PSRC1 SLC25A20 NECTIN4 CLMP INCENP SLC36A1 PAK3 ZDHHC12 JUN GNG7 RIPK2 H2BC11 TROAP FBXO5 CSRNP1 PCLAF DESI2 GPR84 AURKA FZD4 POLA2 SLC25A13 POLE2 TTK PLPP4 MMD WDR19 PDSS1 ACKR3 MRAP COL24A1 THOC3 AMTN OAF ADAMTS8 EFCAB14 CFH ORAI1 SLAMF8 GFUS GEN1 KNL1 NCAPG TTYH3 MRPL14 AGMAT ABTB2 FGFBP2 PPAN BIRC5 GSTM1 THBS4 SLFN13 AMD1 PSMB8 CPLX1 TAF13 LGALS12 MMRN1 C1QTNF6 CDCP1 BHMT2 HSCB HJURP RPL15 STX3 TEK TPPP CDC45 LEP RNASEH2A PDE8B ACAD10 CLDN11 IDH2 LCA5 ATP13A1 SLC1A7 EVPL FCER1A ATOH8 GSK3B AGPAT2 THOP1 SYN2 MECOM PPFIA4 SCN11A APH1A ADH4 STS PARP10 CTIF KLF9 MCM4 CCL21 PTTG1 CDC20 PSMC3 BUB1 NGFR ASPM CDH5 CIP2A GPRASP1 MTG1 YME1L1 ACOT11 GREM2 PLEKHA4 SMARCA5 PDGFRL BCAR3 NEGR1 ICAM2 MMP12 CKAP2 ANXA11 FAM13C TDRD10 DKC1 CXCR4 ZNF548 NECAB1 MCAM OTX1 HORMAD1 SHANK3 MICB ARL5B ISM1 DEFB132 CDH23 MIGA1 KANK3 THSD7B ENPP2 GARNL3 FHL5 POLN CD99L2 TLCD1 PDK3 NTRK3 MTERF3 PDE1C RAET1L FLRT2 SENP5 APOB MT1M PRRT1 CSRP1 MAB21L1 MYO5C PGAM4 RPN2 MMP3 ABCF1 MGAT3 CCDC8 ZNF57 PKMYT1 KDM5C SNRPB EFR3B INTS7 FBLN7 BAK1 PMM2 DCTPP1 MFAP2 MYCT1 ADHFE1 IRAK1 ALDH1A1 MGST2 NHLRC2 VEGFC HIBCH PYCR1 MEF2D SACK1D ABLIM3 ACO1 LRRC2 LAMA3 FKBP4 TXNIP CDC123 PDIA4 ANK2 CUX1 CIDEA TACC1 ATAD3A MEMO1 NACC2 NUP58 ECE2 GPRIN1 PIF1 FOXM1 LRRC3B PI4K2B LRRC42 PFKP AK3 TXNDC9 GPX3 ANGPTL4 GSTM2 DNAJC15 CDCA4 ACCS CEMIP NCAPD2 NXNL1 EPS15 CCDC3 HSPB6 NOP56 PDE1A PABIR1 IFI30 NOC2L MTX1 CYTL1 CASQ2 CCDC124 CCBE1 CBX2 ETFDH VRK1 DET1 LIMA1 PDGFD ANKRD29 IL1RAP TIPRL FBXO31 N4BP2L1 ITGB8 PPP1R1A MAN2A2 SAA1 RFX2 FBXO8 HNRNPA3 H3-3B MYH11 HABP4 GIMAP5 PPP1R15A ABHD14B MSR1 SPAST WDR43 CHST7 DHCR7 YPEL5 RNASE1 TMPO GDF10 AADAC MAPKAPK3 MMP13 CBX7 TNS2 TPX2 DSP RCAN3 CD36 LENG8 CARD10 RAI2 SEC61A2 ZNF311 COL9A3 EGFL6 THOC6 PLSCR4 MED8 CCNE2 DHX8 NIPSNAP3B CELF1 BRAF TXNDC17 ZC3HAV1 EZH2 SORBS1 STBD1 PRAME STIP1 VPS36 TMEM51 MIF CORO2B MRPL55 APEX2 DNMT3B RXRA RECK MMP11 CPXM2 POLR2D CEP112 RPL37 SLC7A5 ANGPTL7 SERPING1 MME VIT LRRC4C OR2A42 HADH NFKBIE NAA10 PCBD2 PTGES2 MXD3 DMGDH TOMM40 DBNDD1 ULBP1 SLC2A6 YPEL4 CDK16 CEP85 RPH3AL CADM3 COLGALT1 CCDC146 TLE2 OTULIN INHBB RNF125 WDR4 SMOC2 TTLL4 SYK IL33 MYRIP RAD51AP1 LGI4 TGFBR3 PRKDC TRAIP HSPB7 TRIM8 DARS2 CD34 PLAAT3 CHEK1 ARHGAP19 MRPL37 PDE7B DONSON PHKG1 TAL1 PEX19 RNF150 AMT PDK4 SLC35G2 PDE1B PPP1R14B CLDN5 IFT56 UTP4 DNAI7 PTPN20 LYPLA1 RSRC1 RP9 ANKRD22 MTFP1 CLCC1 TMEM167A CLN6 ABLIM1 B4GALNT4 GAPDH AIMP2 TNMD TMEM132A CYB5R3 SEMA6A PLA2G4C CDC42EP2 RETSAT TNNI3K PLEKHM1 EXO1 PECR PAFAH1B1 SLC9A7 OLR1 WASF3 FEN1 DCAF5 ANKMY2 GJB2 BBS2 TAF6 ADIPOQ LRRC15 WDHD1 TBC1D31 MRPL12 ADAMTS18 TESC PGM5 SCRIB MFHAS1 AGTRAP IRS2 TGFBR2 STAT5A INPP1 IGSF9 SGO1 RCC1 ADH1A EIF3L TAF5L BOC KGD4 SNCG ARID5B SLC25A34 WDR62 CLEC5A FAM89A TMEM186 IDE DAPK3 GNG11 EBF3 SLC25A18 ACBD3 NEDD9 DACT2 TFRC TMTC1 ALDH4A1 LMNB2 ITM2A PSAT1 MYLIP ADH1C BMP2 KIF14 G0S2 DNAJC9 AP5Z1 ODAD4 MLYCD RNF187 ZNF615 DNA2 ESYT2 PLP2 EMCN HOXA4 DEPDC1B ILF2 KBTBD3 MPDU1 ZNF423 OSR1 DTX3L HDAC2 MTDH YIF1B TCF7L2 MTARC2 MAPK13 MSX1 FAM184A SLC16A7 KIF17 MSRA YPEL3 KCNB1 LIAS USP47 TUBG2 CRTAC1 GART UNC93B1 PIGW RAD21 NUTF2 OASL HSD17B13 PSMG1 F13A1 DLX5 TTC9C CMA1 RPL29 GTPBP4 SPC25 NDC80 TIMM44 SPTBN1 PXN SLC6A6 H4C14 FOXO1 NFIA GPBAR1 OLFML1 BLM HPDL EIF4E3 GNAI1 CCDC51 FRK LSM4 GPD1L SULF1 UROD ATAD2 COL10A1 CTHRC1 CCN4 PCDHB12 CYB5R4 PRC1 FAM149A RANGAP1 ARHGAP5 ABCC9 ORC1 DPT POLR3GL RASD1 SUCLG1 POSTN BOP1 PCDH19 POLD1 ADM2 GBA1 NAALAD2 B3GALNT2 MAPK10 RASL12 TRIP13 CCT3 ZWILCH LRP1 GPR19 CHPF2 CFAP70 SLC4A4 YARS1 KIF26B PLOD3 TPI1 TUBB3 DUSP1 TUBG1 RRM2 CKAP2L ZMIZ2 TSPAN3 ESCO2 RNF213 ALDH18A1 EGR3 PSD4 CD302 MYOM1 TIMM17A GUF1 SLIT2 CAPN11 RMI1 SLC25A15 RTKN2 CAV2 HLF PANX1 GPIHBP1 IGF1 ANLN HYLS1 ZNF668 CSTF2 CYP3A5 PSPH BUB1B PKM CXCL12 SKA2 ITIH5 DYNC2I2 CRYL1 MMP23B SLC68A1 CCL20 SFT2D2 SLC25A19 RRP1B CDC25C GSDMC ZSWIM5 DAPK2 TNN CCNF H1-2 DHDDS AK5 SIX4 NCS1 VIPR1 RAVER1 IVD FIGNL1 CDC25A HYAL1 FADS3 SPAG5 DPM2 POLR3K PHLDB1 PDCD5 CLEC1A KLF6 DPP3 ADCY4 UFSP1 TCEAL7 NMT2 C2CD2 ELMOD2 EMX2 ANGPT1 ATF6 LYN TAPBP GPN2 STK26 VAMP3 ACTR3 BRMS1 SLC9A9 ESRP1 IQCN TSC22D3 CTDSPL RAB3C COL5A2 KLF11 KIF13B SEL1L2 SSRP1 ISCU LRRN3 RPL22L1 ELOC SH3D19 CADPS2 MTUS1 FANCI PSME4 PLCXD3 SPIN4 SACK1H DOCK1 TMEM100 PLK1 AKAP12 TNFRSF9 PLA2R1 RBM17 SPP1 SMC4 FOSB CACHD1 LRR1 SVEP1 PTPN2 KCNK5 CENPO CALU MYO5A PPM1M DIXDC1 SMYD1 IGF2R HMGB2 RBP7 TYMS SASS6 HOMER3 IGFBP6 MYO16 MYH3 AOC3 ABCA8 BMX ATP5MC1 C4BPB NPTX2 H2AC4 CRHBP ZNF219 TAP1 ANG NOMO1 SLC22A3 P2RY12 HSDL2 EEPD1 MTPAP CKAP5 RAMP2 ADAMTS5 NR2C2 FNDC4 SPPL2A EBNA1BP2 RBMS3 CCL7 NPC1 ADAM8 SLC19A1 MFAP4 CENPU PID1 PROS1 AVP KRT75 CYB5A DIAPH3 ABCA5 EN1 CHRDL1 AIG1 TMEFF1 WDR12 PUS1 HEATR1 SULT1C4 PEDS1 RACGAP1 MTBP SIK2 ST6GALNAC3 LRRCC1 LRP8 CPE ADAMTS1 ADCY6 YIF1A STRBP MSI2 ECM2 CRIM1 PCCA FASTKD4 STIL TMT1A PCBD1 CALCOCO2 AIM2 GRN PFKFB1 PHF19 MTHFD1L ZC3H3 RPS6KB2 IBSP PIMREG PCK1 DNAJC5 MMP14 ACVR1C PHYKPL ABCB1 MAPK3 USHBP1 AIFM2 RNF186 FN1 H3C10 KRT222 ERCC6L PALM UHMK1 RERE PCNX3 GIPC2 KDELR2 LIMS2 ITGA4 CLU CBLN1 MECP2 CMBL MOB3B ACADVL PLA2G5 CCNB2 PLOD1 AFAP1L1 SPRY2 TMEM123 SOCS2 DMRT2 PELI2 POLQ CTSF PPP2R1B ANGPTL2 CRYBG3 TRIM65 ZFP69B RDH5 PODN CUTC CNTFR FUT6 ARIH2 FANCC SLC25A40 UBA6 PLAUR EIF5B TMEM170A ABLIM2 RFWD3 PAQR4 MCM5 EFCC1 SLC2A1 HDGF LTC4S ZNF662 DPY19L4 COPE RNASE4 MMP28 NRN1 TSHZ2 RHOB HPRT1 PRR11 OXTR CHAC2 SLC7A11 IGF2BP3 MRPL17 CFC1B YEATS2 VOPP1 ELK4 ZNF395 EFNA4 CAVIN2 TSPAN31 ITGB1BP1 SCRN2 SMG5 AGO2 NCALD MC5R CITED2 ZSCAN18 OLFM1 LRWD1 USF1 GGT7 DLGAP5 CEP43 ZNF366 TUBB STX1A EZR AURKB ACSS2 MSH6 NTRK1 PSMD14 LAMB2 RPL8 RCOR2 CENPP H2AX NEIL3 EPHX3 ARMCX4 PRUNE2 ELANE CA3 EHHADH ANTXR2 OMD TIMM17B SLC25A27 RALY HOXA2 TONSL RAMP3 MRPS17 CC2D2A DCP1A CEBPD URB2 TNNT3 TSPAN8 ESR1 DTX2 MICAL2 SNX5 ZBTB16 ADGRF5 MYO19 LAPTM5 KIF18A CEP55 FNDC1 PALM2AKAP2 UHRF1 C1RL ADGRB3 TOMM34 OGN DCLK1 RNF157 NOP2 CCDC85A INMT KLHDC9 UCK2 PCOLCE2 NOLC1 CKS2 REEP5 SNRNP200 RGS20 ATP1A2 MLPH IL11 PEX13 TRARG1 MLXIPL NOTCH4 STX12 RCAN2 CLCN6 TMEM158 CDKN1C CDCA3 CENPA SLC39A1 ZNF507 RBL1 TM7SF2 ARMC6 MDP1 AMY2B MRPL13 CXCL10 HEXIM1 MAPKAP1 PLPP1 SPDL1 GINS3 TMEM183A HEPACAM SRSF5 TBX15 UGGT1 LEPR STRADB PRPH CYP46A1 PHLDB2 COL1A2 MORC2 KL FBXL7 CDCA7 MRPL42 PSMB4 TAMALIN PLPP3 NFIB DENND2A FBLN2 SEMA7A KLHDC2 BHLHE22 ZNF580 ASB7 MMP9 SERPINB6 NRIP2 NBEA STAT5B TARS1 ACSM5 CYP4F12 DEPDC1 CAMK1 ADAMTSL3 TMED9 ANXA10 CCR10 EPB41L4B MCM10 RAB2A KHSRP MOCS1 FABP4 FH FOLR2 RPUSD1 EXOSC3 BRIX1 PI16 CTSG STT3A EGFL7 ROBO4 NISCH CST3 COLEC11 EIF2AK2 PLAC9 CENPL APOBEC3A WNT11 PRICKLE2 OSBPL3 ORMDL3 KIF15 MAP2 RPL13A DHH CPS1 RAPGEF3 USP9X MTHFD2 MCM6 CLYBL KPNA1 TCF15 EPAS1 SHMT2 STMN1 ELMOD3 EPS8 ZNF25 KIF4A TTC13 RUNDC3B RYR3 TMCC3 EIF4B INTS8 BRCC3 LRIG1 ZNF771 TMEM18 CIDEC IKBKE POP1 ACAA2 F10 SAMD1 RFTN2 ACADL AFF1 MRPL9 ZDHHC17 SSNA1 DMTN CCNB1 IL11RA H2BC12 ISG15 SIGIRR HSD17B6 CCDC18 ICOSLG GPRASP2 CPSF1 CAV1 RPS9 PDE3B ATL3 CDCA8 GSN BAX RHOJ TCF19 SAMD14 WSCD1 DSC2 STMN2 MAD2L1 ACKR1 BANF1 SYNPO2 COQ2 ZNF93 SLIT3 CMYA5 SCNM1 EEF2KMT SNAP47 TGS1 ID1 GPD1 OSCAR HBA2 NAT10 CYP2U1 BTF3 XPNPEP2 TPRG1L XPO6 SCARA5 F8 MYOT WNT2 H2AZ1 ARFGEF2 UBE2B LPAR6 PNPLA4 FBXO28 ARHGEF12 SERINC1 LIMCH1 CABLES2 PLEKHA7 OVOL1 CYBRD1 CD300A RANBP1 MIIP NECTIN3 MMP1 SQLE ATG14 PIP5K1A TATDN2 TMEM91 ARHGAP11A FOS ECH1 KCNJ13 RPUSD3 PTCD1 ZNF106 HSPA14 NPY5R SOX17 NDUFS4 E2F3 CEP68 CASP2 MRPL3 NUP93 GAS2L3 C7 CCNYL1 NTAQ1 VWF TSHZ1 PEAR1 CYGB NR5A2 TP53AIP1 CCDC77 FAM110D NUP155 KCNK12 ZFP36 UBE2T EBF1 PIGZ MINAR1 CDCA5 CORO6 TOR1AIP2 PIK3AP1 MYLK RBP4 SUOX FXYD1 CKMT2 IGF2 PDE2A TRIM24 FMO2 BPNT2 LIN9 PLPP7 IL17D GSPT1 MPL ZNF540 AFF3 XPC CLEC14A STXBP1 TBCC XYLB PCYOX1 MGARP MEOX2 H2AC20 JAM2 HNRNPAB ADD1 INTU MGAT4A SNCA GEMIN6 CAPG PFKFB3 PGAP1 PTPRN2 DHDH RSPH4A MRPL15 NIT2 MMRN2 EXD3 KLHL17 GBP5 ZNF250 RFC2 CD209 CENPE ANKDD1A GGH ATF3 CALCOCO1 ARID4B KCNE1 CEP104 SMPDL3B LPL HMOX1 PDIA6 SHMT1 RIF1 SRPK1 PCDH9 ANKAR MEOX1 TLCD3A PLEKHH2 XPO5 CAD PTGIS SKA1 PPME1 RHBDD3 NOP53 TMEM37 DNASE1L3 ACAD11 FBLN5 PSMG3 TFF3 UTS2B CCDC191 ZBED4
Column: 41598_2019_46261_MOESM2_ESM.xlsx-Supplementary_Table_S15-Gene_Name-Basal
Caption: gene expression profiling and for validation by quantitative reverse transcription PCR (qPCR) (Supplementary Tables **S1**)  Final revised supplementary tables sheet

Genes (1945): SRPX NDRG2 EIF2AK4 LEF1 PPM1G ULBP1 ALG10B DENND2A MYC DGKD RUMY4 ZNF341 PID1 CDCP1 SLC25A43 ZNF219 RGS5 RALY SLC9A9 SLC35F5 BCHE EPHB4 ADAMTS1 ZNF502 TF CKAP4 RAVER2 ADGRL3 CADM3 CCNL1 PGAM4 S1PR3 EGFLAM CA4 ICOSLG MAFF PANX1 SLC7A10 HRC LCN6 H3C4 ACAT1 KLF2 ID4 SCN2B OPTN GABRP MAD2L1 KIF14 GEM PLAGL2 MAP3K12 RGMA TMCO1 NOVA1 SMAD3 TXNDC17 SLC26A6 RPS9 FMO2 VIT MECOM PSMD10 COL5A2 SSPN ATP2A2 BTNL9 MAOA KIF11 CCL15 KLHL30 PLAC9 CXCL12 LAMB3 FHL1 ZBTB47 ZFP69B NUBP2 EXO5 STRN CLEC4G SLC19A3 SPC25 PLIN5 IL6 HES6 FGFRL1 ECE2 CLK1 TMEM51 ACADS RPUSD1 CTHRC1 ATP6V0B SLC35B1 DELE1 CH25H IRS2 GABBR1 GPD1 DYNC2I2 ATP13A1 TAMALIN KCNN2 VWF SOD3 CLEC3B CAPN9 SHANK3 VAPA TNNT3 GABBR2 CRELD2 STIM2 CENPA CIDEC CORIN RBP7 ERCC6L CLMP AKAP12 FCAR SLC17A7 FOS P4HA2 ARF4 B4GALT7 AK3 PLA2R1 NMT2 PHEX PHYKPL TDRD6 DNASE1L3 CLEC5A KHSRP ST6GALNAC1 NME1 WNT2 BRWD3 SPCS3 SCARA5 PTGES2 KLHL3 HRCT1 HDC BZW2 SOX17 CLDN5 SRSF5 OGN RPS6KB2 SLC4A2 PLXNA3 TMTC4 NUDT16L1 EGR1 TMCO6 ARHGAP19 SPPL2A MFSD2A ARL4A ANKRD33 SCN4A TTK PGM3 SHROOM4 SLAMF8 SRPK1 PRCC RBM38 MSH6 SOCS7 B3GNT4 NAV3 NOL11 BIK CREB3L2 LPP GPBAR1 MTMR9 ETV4 TCAP ZNF580 TGFBR3 EPHB1 DMGDH IFT56 ACSM5 LRRC34 CENPI ENPP1 PRRT2 DHRS13 TMEM50B ADARB1 CDCA8 CDC42SE1 CDH15 MAN2B1 DLG3 PARP1 DONSON CC2D2A EHD2 FPR3 IGSF10 MIF SMC2 KIF25 HOXA6 NSDHL MBTD1 TMEM88 KCNB1 PDZD8 SETBP1 LDLRAD1 SGO1 PFKFB1 SLN ACOT11 SMOC2 MTG1 SV2B SPAG5 LAMA2 TGFBR2 DAAM2 MRPL17 HSD17B4 ESM1 CLDN11 KANK3 CDT1 CRHBP DUSP19 TIMM17A STAT5A HNRNPU CSNK1D NTF4 AP1S1 PSMD2 OTUB1 GSPT1 KIFC1 ZNF366 TMTC1 CCNYL1 FGFBP2 LMBRD2 ACCS TSHZ2 RASL12 NPR2 HBZ HDAC2 GMPPA NSA2 OSBPL1A DEPDC1 NCOA1 CHEK1 AASS ETS2 VAMP3 BCL2L12 FHL5 UBE2C SDSL TMEFF2 PCK1 SLC9A3 ERMP1 SPRY2 MIGA1 SLC2A6 IER5L DNAJC5 RHBDD3 UTRN ADCY4 ANKRD22 CCBE1 CERS6 CDKN1C IL11RA PRC1 SMARCA4 CLSTN2 PROS1 STYXL1 GATC RGN RSPO3 BMP6 CIDEA USP49 GNRH1 FAM107A MMP9 GUSB ACKR3 ZNF395 MPL STOX2 TACC1 OCRL HOOK2 PGM5 ARMCX4 ANKDD1A UCHL5 TRAF4 ZNF69 KANK1 CCL16 HINT3 ZNF296 MT1A INPP1 TACO1 KIT F13A1 MRPL54 FUT6 TARDBP CORO2B ACVR1C BUD23 RFXANK MED19 ADM2 E2F2 PDIK1L HOXA9 SLC35F2 COQ8A NDC80 DAGLB TUBB DIAPH3 N4BP2L2 LGI4 ZDHHC20 PGAP1 POLA2 CDKN3 MOB3B PLK1 TCEAL2 DGAT2 SERPINF2 TMED9 EPRS1 SMYD1 KCTD5 ATF3 RBP4 CYP46A1 MSI2 SBK1 LRWD1 IL4I1 MLXIPL MKI67 PGPEP1 BOLA2 SNX21 ADCY3 HAUS2 PKMYT1 LMTK2 ADH5 CANT1 PIGU NECTIN4 ITSN1 MICU3 NAPRT MYOM3 RTN4 LIMK1 ALG1 KIF5A SYNM CDC25A GALNT15 HPSE CDK2AP2 OSBP2 ASPSCR1 GTF2IRD1 LRRC20 ARHGEF15 GGT7 PKD1L2 PSMD14 CCDC134 XRCC2 NR3C2 ATP8B4 AQP7 BAX BHMT2 ZBTB44 SLC19A1 SP6 STARD13 PGAM5 CIRBP PCDH18 ABHD8 ROBO4 SLC25A14 HSPB2 BIRC5 ELFN2 ANGPTL7 MAPKAP1 MRAS ARHGEF10 ECHDC3 ID1 TIMELESS GSN CUTC EPN3 SHROOM2 SMG5 TMEM37 NCBP1 CXCL2 MYOC GSTM2 SLC15A2 COG2 SPATA17 INCENP ADRB2 ITGA10 ASB1 ZNF548 PGP AFMID KCNAB1 REEP4 KCNK12 SLC37A1 CHD1 CREB5 COL1A2 LMOD1 DNA2 SFRP1 B3GALNT2 USP5 USF1 KBTBD11 AADACL4 RALGAPB GRN KLF15 PRDX4 SULF1 FAM162B TMEM220 XIRP1 F10 ZNF549 NISCH CDC25C FUT3 TBCC ZNF394 PEAR1 SRP9 PODN GSTM3 TMEM165 CTIF ARHGAP5 RAD51AP1 GBA1 ARHGEF12 STRBP TCHHL1 PYCR1 TCEAL7 FMC1 ZNF577 NSUN3 CENPK FRK CST6 ARF1 SERINC2 PIK3R2 ARHGAP20 DPP3 KMO BRCC3 POC1A ABCA12 RECK SHTN1 GPRC5C SLC2A1 KCNIP1 ZHX3 DEFB132 ARPP19 LRFN5 DDX51 MAPK13 CDCA5 PAQR4 ZNF333 PCDH9 HSD17B7 COQ2 SAMD5 AFF3 CLGN CYB561A3 WNT7B NCAPG TDRD10 DUSP1 CCDC124 MBD4 CD300LG LDB2 SHE HASPIN MRPS27 TCF19 PSMA5 CACNA2D3 HJURP SCN9A ESRP1 TMEM138 CRYZL1 TRIB3 TBX18 CHURC1 ZBTB20 RNF186 NANS NPFF EPB41L2 DHCR24 TMT1A SEC61A2 TNN CDC6 STARD3 MSX1 IMPDH1 NUSAP1 PAMR1 SH3D19 VSTM2L DMTN EMCN SLC25A40 PDK2 SLC25A12 RASIP1 ZNF507 PCBD2 TMPO RCOR2 FBLN5 GOLM1 KPNA2 SMUG1 AKR1A1 ORMDL2 PLAUR ARRB1 TUBA1C ADAMTS8 PUS7L EIF1 EIF2AK1 SAV1 DDB2 CCNB2 CDO1 ABCA6 REEP3 PSMD3 BUB1B PRRT1 G0S2 CPLX1 SRPK3 EXD3 MBTPS2 NTN5 NAA10 RCL1 ACO1 TCF7L2 CYP11A1 NDUFC2 FEN1 H3C10 QPRT HBA2 PSRC1 ST6GALNAC3 CLEC1A FOSB MARK2 CASK SNRPB UFD1 CLCN7 DKK1 SNX13 FADS2 STK31 DCAF7 BPNT2 NCEH1 MRPS34 CCNQ AP1B1 NOMO3 CDC20 DENND4C LOXL4 MRPS17 ARC TMEM100 HTATIP2 KIF4A EPB42 PTGR2 CHAF1A NEGR1 ENPP2 METTL13 CSNK2A3 CXCL10 RBM5 DEPDC1B NNAT CYP4F12 ARFGEF2 PCDHB9 DOP1B DPM2 LPGAT1 PCCA FUT1 CDKN2C PLEKHA4 HSF2BP ZDHHC17 H2AC18 SEMA3B UBFD1 ZNF25 H3-3B DMRT2 TOX3 FAM184A ZNF213 ASF1B BCL2 RRM2 ANKRD35 H2AX APOB MSRA PLPP4 DIXDC1 PARS2 MAGEC1 HMGN1 KIF17 FBXO28 UBE2T NTRK3 NDN ACVRL1 LRP1B TTI1 ESPL1 ATAD2 ENC1 DBX2 FCGR1A IL17B IFT74 SLC4A4 REV1 ARRDC1 ACKR1 BGN GPR137 ZNF10 SNAPC1 RASSF9 ANTXR1 TP53AIP1 ORC5 EHBP1 STRA8 TKFC CEP55 FXYD1 ZNF695 FGB CORO1B DTL DMD FNBP4 OLFM1 FASTKD5 PLPP5 F8A3 CHRNA1 LPL RBPMS UFSP1 TBCEL ANGPT1 STOX1 ARGLU1 KIF20A RCAN2 DHCR7 FAM89A MMP1 UHRF1 GARRE1 INTS7 RAB3D POLR3K TFRC GPR146 NDC1 LMBR1 LRRFIP1 ZNF430 MYOT TPX2 TNFRSF9 CAMK1D PPEF1 ZMYND19 P4HA1 HMMR AURKA HYOU1 CSAD ELANE CCDC69 CAD EDNRB VIP GPIHBP1 SPTBN1 MATN2 LDAF1 HAUS8 APAF1 SYNGR2 ANTKMT MIIP CHST7 SOCS2 EBF1 IQCN PMM2 LPAR6 IFI6 RPGR ADGRF1 PCSK5 GPR137B ADGRF5 PBX1 BRMS1 CFH DLGAP5 SLC25A13 HOMER3 ADAMTSL4 CPS1 ALDH1A2 TDRD1 RAMP2 CHD9 KIAA1549 ZNF83 KIF21A SYNCRIP TLCD1 CSN1S1 CCDC3 CLDN19 SERPINB9 ENOPH1 POLR2D POLR1E C7 ZNF467 RBM33 LIFR ADGRB3 COL11A1 XBP1 MUSTN1 CEBPD MEOX1 BEAN1 HOXC11 LAMA3 PLEKHG4 STARD10 TMEM18 THSD7B SYBU NUBPL RUSC1 GFPT1 SLC25A19 TDO2 PIMREG PGAP3 VPS33A MAP6 TBL2 ANK2 MYO6 HOXA2 RDH11 ANKRD30B SCRN2 MCM10 PITX1 NR1H3 SDS MBLAC2 NR2F6 MINAR1 BLZF1 TNFSF4 BTF3 SLC30A6 OIP5 PPP1CA DOLPP1 HLF COMTD1 PTPRB CYP2U1 NRIP2 SORBS1 ATG7 PLIN4 NR5A2 SCRG1 NECAB1 CFD UBL4A PRICKLE2 STT3B ADCK2 COL10A1 BSCL2 TPI1 SELP COPE ZNF559 PLEK2 FAM117A ADH1C CLDND2 MFAP2 FAM174B CDH23 MXD3 SLIT3 CHPT1 DPCD COL5A1 SLC39A1 ABCA9 CSF3R CENPU GFRA1 ICAM2 ADAMTS5 UNC93B1 MTA3 SUV39H1 ADORA3 DPYSL2 KPNA1 IFI30 MMRN1 FGF7 DAP TIMM17B ARHGEF28 NOMO1 CENPO MXRA5 CIDEB SSNA1 NUP205 GSR MYH3 SPAG4 ENTPD7 FAM9C NEK6 CNOT9 LTBP4 GTSE1 SH3BGRL2 RGS2 HMGB3 ANXA10 NIPSNAP3B LSM10 SPARCL1 MMP13 HSP90B1 MTX1 FAM149A THOC6 EBF3 ANXA11 ST14 DPY19L2 HELLS TIGD2 TSHZ1 MAMDC2 CNTNAP3 BLOC1S6 SAMHD1 GRB7 RERE ASPM PDE3B MYL7 SCN11A MTFP1 PNMT SEC61A1 SLC39A11 MSMO1 CFLAR EBF2 CEMIP APOD BOC PLA2G5 RAB26 YPEL4 NKTR ANKRD20A1 SHB AMACR TMEM178A RERG TESC SEMA3G TOP2A ABCA10 MYCT1 ANGPTL1 SGCG RPL14 BDH2 CCNA2 MYOM1 SGCB COLGALT1 AOX1 EBP VPS37C BCL2L1 IDE B3GALNT1 GIMAP1 ASCC3 CELF1 NECTIN3 MPHOSPH8 PBK IL17RD CARD10 RCE1 ATP2B4 TSPAN15 PALM2AKAP2 ABCA8 MYH11 CDS1 EXO1 LYVE1 TAF13 HAVCR2 PRDX1 MARCKSL1 CAST CRB3 LGALS12 FBLN2 CRLF3 PPM1F LHFPL6 SCN4B RFC2 ABLIM2 PAK3 HSDL2 ZNF483 ECM2 CFL1 NTRK2 DRC10 TMED3 RFX2 PPP1R1A SH3BGR PRPH UGP2 RSRC1 KL AGA EIF2AK3 TMED2 GREM2 LRRC3B GSK3B CABLES2 SEMA7A KIF26B SYNPO2 MPV17L2 PLA2G4A PDSS1 LIAS TMOD1 DAPK2 TMEM87B CSPG5 NDUFS4 PSMB2 CAPN3 RNASE4 STIP1 CETN2 EVI5 CRCP MMP11 NUF2 IL33 RSU1 DNAJC3 GPC3 CENPM AIFM1 CORO2A P2RY6 CA3 ZCCHC24 RBM28 PTP4A2 CKS2 CYB561 ARHGEF4 SEL1L2 PPME1 GDF10 IYD NOTCH4 HOXA5 TUBB3 DNMT1 CRY2 CCNE1 NEURL2 CAMK1 ACTR1A NLRP8 ICA1L INTU ARHGAP8 RBM6 DCP1A PLA2G15 GLYAT FREM1 CCNB1 ABHD11 CTSD ATF6 FAM110D MPDU1 SPDEF LAMB2 EPYC DNAJB4 MND1 ADD1 LETMD1 UNC5B STAT5B THRSP CSRNP1 MMP28 WSCD1 LRRC45 SLC31A1 PLCH1 IGSF9 ACAD11 CYYR1 RNF150 CD302 N4BP2L1 PHKG1 GALNT16 GLO1 NME5 AGTR1 SLC44A1 REST PPP1R10 CASQ2 EDN3 FBXO31 AURKB ZBTB41 HOXA4 CD36 SLC25A15 KCNE1 RNF212 ANXA1 MGAT4A WNT11 SPART AFAP1L1 SDC1 PRIM2 SNCA CTXN1 ITM2A TOR1AIP2 DNASE1 RELN KLB SLC6A6 LRCH2 CDC42EP2 FGF2 ISL2 PCLAF KCND1 FLRT2 IGF2 IL10 SLC68A1 SYT17 FHDC1 MCM2 MT1M KIF2C APOOL ALG2 TMEM132A SLC6A17 HYAL1 PODXL2 PRELP THSD1 GPER1 PIGC PKM KCTD14 TXNRD1 PLCXD3 ITFG2 LAGE3 GFOD1 NOP53 SGO2 C1GALT1C1 CTPS1 TH SMPD2 STX6 TMEM33 ARSH PURA ANG CTSZ ATP1A2 SNRK PTGS2 TMEM17 PTGDR2 PTTG1 DMRT3 ALDH18A1 RFC4 ACADL SRXN1 TMEM45B MMP23B GAPDH SLC2A10 NEK2 DPAGT1 CAV2 SPP1 S100A7A CRACD MED1 RIT1 POR KIF20B CD209 CYCS LEPR SPATA18 LMOD3 SIK2 UCN COL12A1 AMMECR1 SDF2L1 C1QTNF9 BLM CTNNAL1 EFNA4 HSD17B13 BMP2 GFRA2 SCYL2 PDIA6 LHCGR OCIAD1 PSMD5 F8A1 TP53BP2 TMEM132C BMX ZBED4 CPA1 AVL9 EMC9 MPDZ BIN3 UQCRC2 MT1E HSPA12B KIF15 PGA5 KLF6 FRMD3 ADIPOQ PEX13 M6PR SLFN13 CXCL14 SKA2 C1QTNF6 SIX4 CDK5 ARIH2 DTWD1 TBC1D2 HBG2 MAOB RNPEP RAPGEF3 STIL PHYHD1 COLEC11 H2AZ1 CHRDL1 PSMD1 PGK1 CNTFR AOC3 NMB JAM2 KLHL13 LYZL2 MFAP4 MOCS1 TMEM123 CIP2A ZFP36 IK APOLD1 GLB1 ZNF540 PGM2L1 NHLRC2 QPCTL LEP F3 ASPA FNDC4 ZBTB4 ALPP RHOXF1 ITGA7 USP47 ALDH1L1 CLCN6 MTFR1 METRN TESMIN XTBD1 SLC33A2 SLC52A2 CBX7 NFIX CDCA4 KLHL29 MAN1B1 TNFSF14 FLAD1 ZNF486 ERBB2 MEOX2 MYCN LENG8 KDM5B ZNF223 IBSP ACTG2 GORASP2 ERV3-1 KDELR2 SMARCA5 GOLT1A ZMYND8 SLC41A2 CKAP2L SOX8 GRM8 CENPE UBE2B UBALD2 COL1A1 TMEM9 ZNF521 ZNF106 SOX7 PALM VEGFD COMMD7 PPP2R1B BRI3BP NR4A3 SCYL1 IFT57 PDIA4 FGG TRIP13 LYPD1 ZFAND1 CALU ABCC3 ESD GOLPH3 MGAT4B HACD4 SPINT2 MANF LRP8 ZDHHC5 NLGN1 ADH1A OXTR NAALAD2 CENPL YIF1B CLN3 KCNK1 LRRN4CL FBXL5 PLA2G2D DUSP10 CENPN GNG7 EML3 CHPF2 TCEA2 AHNAK SOX11 VILL EVPL NCAPG2 CLU PIP4K2B CACHD1 CCNH SVEP1 STRIP2 GGCT ZNF652 OLR1 CEP112 PLEKHA7 PRR11 SFXN1 PLAGL1 MT1X GNG11 STON1 PCNX3 UPF3A NEIL3 PFKFB4 CLEC14A FKBP2 P4HB PDK4 MOGAT1 MAPK8IP1 PDE7B ATOH8 FMOD NOSTRIN FAM110A SGPL1 FABP4 ATL3 MAN2A2 GCOM1 ECHDC1 CALCOCO1 MYADM CA9 DOLK RACGAP1 LMNB1 RGS4 AVP TNMD SYT15 KLF4 SLC22A3 CLXN CSNK2A1 TK1 DNAH1 C6 MCAM CPXM2 EGLN3 KIAA0408 EPAS1 RASD1 STX3 PSMB3 TCF15 ADH1B SUCLA2 CKMT2 CES2 KIF18A RWDD2A BUB1 PWWP2B TEK DNASE2 GPT PARN DLC1 CCNF AGFG1 RNASEH2A B4GALT4 ZSWIM4 CENPF SSR4 CDCA3 TARS1 CEP68 EZR ADAMTS18 RNF125 ABHD2 PABIR1 APBB3 IL17D AMT ABLIM3 OPRPN SLC25A51 SMPDL3B PHAX COPB2 SGPP1 CRYAB ZC3H12B C1QTNF7 DACT2 FOXC2 MIA EPB41L5 G6PD MAGT1 SCARB1 MAN2C1 PLOD1 ZMPSTE24 HSPB8 DLL1 SAP18 EEPD1 CDR2L GRIPAP1 TAL1 CDC45 POGK MB GRB2 PTH1R DPT ZNF771 SYN2 PLEKHH2 PLK4 ADHFE1 RHBDL2 SLC16A10 VPS36 SLC25A39 PKN3 SLC14A1 GIMAP8 CCDC8 ITGB1BP1 OSTC MRPS25 MRPL57 CEP85 ECT2 EDN2 MELK SLC35D1 PER3 TMEM71 TMEM47 SIK3 BIN1 GUCY1A2 EPS15 LINGO1 TRAK1 NCALD RANGAP1 CDH5 RAB3C RHOJ MYO16 RDH5 POLR3GL DNAJC22 SSTR2 ZNF786 SOX10 E2F3 CD59 LARP6 EZH2 ZNF816 ARHGAP24 PJVK TAF5L ACSL1 TNS2 UBQLN1 CAT PDGFD AGR2 SLC25A34 PPFIA4 MORC2 DLK2 TBCCD1 GIMAP7 SQLE RNF121 AMY2B SAA1 HDGF HMBS RYR3 DENND5A PLIN1 DARS2 FBXL20 NFYB ANKRD44 PPARG SEMA4B PNPT1 SLC33A1 NHERF1 RAI2 ARPC1B NEDD4L ZNF668 TEF NAT9 TYMS SBNO1 IGFBP6 PPID ECHDC2 NPHP3 DTX2 IGF2R COX7A1 ABCA5 CELF2 MSR1 PSME4 ERAP2 SLC16A3 MTARC1 CATSPER2 PLAU ATP6AP1 ZNF662 GPSM2 TOR2A PTPN3 ABTB1 COL13A1 TUBG2 HS3ST3A1 NSG1 PDZRN3 ZNF346 EVI5L FLNC SMS SACK1D TMEM141 EPHB2 FAM91A1 RMI1 LRRC2 PSPH PNPLA7 HSPB7 MACO1 MTHFD2 SEMA6A UTS2B PI16 MST1 PI4K2A DCLRE1A ANLN UBQLN4 COG5 GHR EME1 EIF5 CNN1 S100A1 BMF GNG2 TNFRSF10D MCM4 ADRA2A LRRC15 TRARG1 PTTG1IP ZNF600 ISCU CENATAC CEACAM6 POLQ WDR19 GPAM PPT1 PGAM1 MMRN2 YME1L1 PCDH7 TRPM6 RBM17 CFAP70 HNRNPL TIMP4 MOGS S100A7 NGFR SAA2 PPWD1 ATP8A1 OSR1 ROPN1B VAMP8 ZDHHC9 PTPRO PLPP1 ATIC FN1 STX1A SLC25A20 CMA1 ACACB LIMS2 SAT2 PLSCR4 MICAL2 ZDHHC12 SNX1 CCDC85A ANKAR DNAJB11 ITIH5 LPAR2 CYTL1 SLC50A1 ZDHHC16 DHRS3 TPO TXN GYPC SAA4 ROBO3 PATZ1 MYO9A MTFR2 CRTAC1 HNRNPA0 ALDH1A1 HNRNPDL KIZ ACBD3 NFE2L3 HBG1 SLC35A2 CCNE2 YIF1A PHKA1 PPP1R14B COL14A1 PRR19 MAP7D3 RUSC2 ARMCX1 RPN2 NXNL1 NMUR1 AP4M1 CNTNAP2 LSM4 KCNMB1 KLKB1 AQP1 RHOF ANKRD29 NEU1 GNA12 FRY CAV1 HSPB6 EIPR1 UGGT1 PLAC1 GEMIN6 SLC16A6 GMIP RETREG1 CLYBL MRAP CALML5 EIF3G APEX2 SHMT2 PPP1R15A RCC1 PNPLA2 ELAC1 SLC35G2 PCOLCE2 CHL1 SPATA22 ANGPTL5 VOPP1 LRRN3 ORC1 FIBP MGARP PDE2A OAF CAPN11 IGF1 ZBTB16 OPN3 TOM1 ST6GALNAC6 KLHL21 JPT1 ROPN1 ORM2 TEX2 FBXL13 SEC23B HSD17B10 SHMT1 HSD17B6 LCAT ELMOD2 HEPACAM ACP5 NAALADL1 OTULIN XPC ABHD14A PPIL1 DDX24 NMRAL1 PDXP GUF1 CREB1 PELI2 LAMP2 PAFAH1B1 MAP1LC3C SLC12A8 TROAP PAX6 CRBN CAVIN2 HMGCS1 KIF23 GPD2 ADH4 ZWINT PTK7 RNF181 PPP1R12C MYOM2 PANK1 FAM111B FANCI FBXO17 ABCG2 SRL WDR27 SLC7A5 EIF1B KLK4 SLC25A27 CLDN15 USHBP1 IDH2 LIPE ZNF696 CCN4 RAB7B CAPRIN2 ABCB1 STAT6 IL1RAPL1 LASP1 GIPC2 HACL1 TEKT3 HMBOX1 RNF187 CD300LF EGFL6 DNAJC27 CSTF2 PRLR MRS2 GSTM5 TMEM31 NXF1 ARSB NKD1 TSPAN7 CFC1B TTYH3 ZNRD2 ANKFY1 EID2B PZP NFATC4 RNFT2 CDYL2 ARAP3 PER1 RNF157 STT3A SPRY1 H2AC17 FUCA2 B4GALT6 FIGNL1 SEC61G TTC38 CP GPX3 JADE2 ORC6 HOXD3 CAPN1 PPP1R14A RDM1 CX3CR1 GJB2 ASCL2 PLA2G4B CTSG SERP2 ZNF672 ASPHD2 CDC7 INMT KREMEN2 SRBD1 CD80 AIFM2 DNAH14
Column: 41598_2019_46261_MOESM2_ESM.xlsx-Supplementary_Table_S15-Gene_Name-HER2_neu
Caption: gene expression profiling and for validation by quantitative reverse transcription PCR (qPCR) (Supplementary Tables **S1**)  Final revised supplementary tables sheet

Paper: PMC6620270 (part 4 of 5)
